Paper: PMC6423224
Source: Rummagene, which extracts columns of genes from supplementary tables. Genes are given as human symbols even where the study used another organism, and not in the table's order.

Column: 41598_2019_Article_41244.nxml--Gene
Caption: Upon 48 h transfection of C2C**1**  Primer list and sequencesDNAJB3IL-6Glut4Glut1ActinGAPDHSOD1CatalaseGPX1XBP1GRP78
Genes (6): GAPDH GPX1 HSPA5 IL6 SOD1 XBP1
